Paper: PMC12775050
Source: Rummagene, which extracts columns of genes from supplementary tables. Genes are given as human symbols even where the study used another organism, and not in the table's order.

Column: 41526_2025_543_MOESM1_ESM.docx-3-Gene
Genes (6): ADRB2, CERT1, GPRIN3, LTBP2, STK17A, ZNF439
